Paper: PMC9945723
Source: Rummagene, which extracts columns of genes from supplementary tables. Genes are given as human symbols even where the study used another organism, and not in the table's order.

Column: 12957_2023_2893_MOESM6_ESM.txt--Unnamed_1; 12957_2023_2893_MOESM7_ESM.txt--Unnamed_1
Caption: and CNH cases were more likely to develop LNM than the others (χ2 = 30.**5**)  Additional file 6: Supplementary table 5. DEERGs and their predictive value in LNM in cases with molecular subtypes
Genes (264): TNFSF12, ETS2, NUMB, TRPS1, NCSTN, RGS3, BMP7, TEAD1, ECT2, STK26, NOTCH2, PLXND1, TGFBR1, PRKCE, KRAS, AURKA, HPGD, MAPK14, TACC3, ESR1, HDAC4, EHD1, GIPC2, PARD3, MACC1, TXNIP, SLC2A1, MYBL2, SLC39A6, F2RL2, PDGFD, MTUS1, GNA13, ENO1, PRKCI, PITPNM1, SEMA3E, PTP4A3, GMNN, F11R, EPHB2, ELK1, MSN, ISG15, LMNB1, SRF, HDAC3, LEF1, KAT8, MRC2, CRKL, FERMT2, MAPK3, NHERF1, NFIL3, IRF6, CEBPB, SERPINE1, CARD10, BCL2, NCOA3, DLX4, AKT2, NODAL, ANG, MMP1, TRIM62, CDKN2A, FN1, SMAD3, MDM2, GLS, TBL1XR1, LASP1, NTN1, CPEB1, KLF8, TEAD2, TIMELESS, ZBTB33, MYC, SCIN, BRCA1, DDR1, FBLN1, DYRK2, EIF4G1, EFNB2, TXN, KLK6, HDAC1, STIM1, MAGED1, SKIL, USP22, NFIC, KHDRBS1, PDCD4, FASN, STAT1, CTNNBIP1, YBX1, GSK3A, HDGF, LRIG1, CIRBP, CCNA2, PRKCQ, CDH5, TP73, CYB5R1, CLDN4, MARVELD1, PTP4A2, SOX17, MCRIP1, FOXM1, YY1, FBXW7, CXCL16, PTPA, RNF8, TNFSF10, COL8A2, BRD4, SPDEF, EZH2, TIMP2, PPM1D, HMGA2, MAP3K7, HOXB7, NREP, LIF, MYB, AFAP1L2, TGFB1, NTN4, XBP1, CDKN1B, KMT5A, QKI, KCNN4, SENP2, ITGB3, PGF, MLLT3, SMAD9, CRIPTO, ALAD, HDAC6, TYRO3, MCAM, ERG, GRIN1, ITGB6, MZF1, HDAC2, EPHA2, GPI, E2F1, BCL2L1, EZR, TLE4, TRIM28, SENP1, AJUBA, ARMC8, TET3, MICALL2, LOXL3, MAP3K3, ACVR1, ERBB2, MARVELD3, JAK2, EPB41L5, ADAM17, MAPK7, APBB1, KDM4B, PAK4, PCMT1, EPS8, TP53BP2, L1CAM, CLDN1, EPHB3, GLO1, SREBF1, PIK3R3, KDM3A, TYMS, KLF6, GOLM1, CBY1, FAM3C, PCSK1, SNAI1, BSG, HOXA10, XRN2, ERF, ACTL6A, PIK3CA, RAB43, COL8A1, SMC3, CDKN1A, FHL1, KRT7, BIRC5, SIM2, RORC, FOXC1, SIRT3, HPSE, GAB2, STK11, OLA1, FMR1, FLNA, HOXA9, AXIN2, NDRG2, GRHL2, PLA2G4A, HMGB3, RAB22A, H2AX, MTHFD2, NOTCH3, NUCLEOLIN, MAP4K4, SOX5, G3BP1, SPHK1, CDKL2, PIK3R1, FSCN1, MCL1, CMTM8, TLE1, CIP2A, FOXK2, IL11, NDRG1, AHR, NUCB2, LIMS1, SOCS3, FBP1, POPDC1, ATXN1, PRKAA2, SKI, LAMA5, HSPB2, FSTL1, FOXA2, PPARGC1A, ACTN4, SRI, PTHLH

Column: 12957_2023_2893_MOESM5_ESM.txt--Unnamed_1
Caption: MAPK3, and HDAC1. We also summarized hub genes by each method in Supplementary Table **4**  Additional file 5: Supplementary table 4. Top 5 hub genes calculated by each method in PPI analysis
Genes (5): ESR1, KRAS, MAPK3, HDAC1, MYC

Column: 12957_2023_2893_MOESM5_ESM.txt--Unnamed_2
Caption: MAPK3, and HDAC1. We also summarized hub genes by each method in Supplementary Table **4**  Additional file 5: Supplementary table 4. Top 5 hub genes calculated by each method in PPI analysis
Genes (6): CDKN2A, BRCA1, MYC, ESR1, MCC, KRAS

Column: 12957_2023_2893_MOESM5_ESM.txt--Unnamed_3; 12957_2023_2893_MOESM5_ESM.txt--Unnamed_5
Caption: MAPK3, and HDAC1. We also summarized hub genes by each method in Supplementary Table **4**  Additional file 5: Supplementary table 4. Top 5 hub genes calculated by each method in PPI analysis
Genes (5): KRAS, MAPK3, MYC, ESR1, ERBB2

Column: 12957_2023_2893_MOESM5_ESM.txt--Unnamed_4
Caption: MAPK3, and HDAC1. We also summarized hub genes by each method in Supplementary Table **4**  Additional file 5: Supplementary table 4. Top 5 hub genes calculated by each method in PPI analysis
Genes (5): KRAS, FN1, MAPK3, ESR1, MYC

Column: 12957_2023_2893_MOESM8_ESM.txt--Unnamed_1
Caption: adopted to discriminate between LN-positive and LN-negative groups, no DEERG exhibited an AUC > 0.**7**  Additional file 8: Supplementary table 7. DEERGs and their predictive value in LNM when combined with clinicopathological parameters
Genes (29): QKI, PPARGC1A, DDR1, HOXA10, F2RL2, SEMA3E, GMNN, PRKCQ, KMT5A, CIRBP, LIF, ALAD, MAPK7, G3BP1, TP53BP2, FBP1, MACC1, HOXB7, LMNB1, TGFB1, GLO1, SIRT3, ZBTB33, SIM2, DLX4, HDAC2, TLE1, CIP2A, KRAS
